Paper: PMC3866276
Gene lists read by software from the paper's tables and supplementary files (Rummagene). Names were converted to human gene symbols, whatever the organism studied; row order is not kept.

Column: pone.0083651.nxml--Unnamed_1
Caption: analyses to characterize the gene expression profiles of two distinct cancer cell subpopulations, CCSP C1**2**  Differentially expressed genes between cancer cell subpopulations (CCSPs) C13 and C12 in vitro grown cells and between tumors generated intramuscular (i.m) and intrateratoma (i.t)Gene SymbolALDH1L1C15orf48CFBCYP3A5FXYD4GAD1GCNT3HYAL1IL32KRT80LCN2LY6DM160MUC13NHP2L1PLTPPTGESSELMSLC10A2TACSTD2TMEM200A
Genes (21): GCNT3, TMEM200A, ALDH1L1, IL32, COXFA4L3, LCN2, TACSTD2, PLTP, LY6D, KRT80, SNU13, PTGES, MUC13, CFB, SLC10A2, CYP3A5, CD163L1, FXYD4, SELENOM, GAD1, HYAL1

Column: pone.0083651.s006.docx-0-Gene_Symbol
Caption: Methods S1. Genes specific primers used for qRT-PCR and bisulfite analyses are provided in **Tables S2**  Primers used for Quantitative real time RT-PCR. (DOCX)  Click here for additional data file
Genes (11): LCN2, GALC, ABCC3, TACSTD2, ALDH1L1, GAPDH, KISS1R, GPX3, DKK3, MX1, CYP3A5
